Source: Rummagene, which extracts columns of genes from supplementary tables. Genes are given as human symbols even where the study used another organism, and not in the table's order.

Genes (1828): UTRN, MPZL1, SMDT1, PHYH, MTG1, NSMCE2, NFRKB, SPACDR, PDLIM4, C16orf46, MOCOS, LYLDT1, LILRB2, MBTPS1, TRABD, PRPF4, FHL3, RIBC2, UGT2B7, DSE, CITED4, COG4, NBR1, AK9, CSTB, ADAMTSL3, MED15, CARF, SMIM19, SAMD10, WWP2, PRB2, SOCS7, SURF1, ELOVL7, STIL, DEF6, HUNK, MCM9, BKGD, LARS1, CFAP251, FZR1, MGRN1, DAGLB, SNX21, ETAA1, IVNS1ABP, GTF2H2, DPH6, NBEAL2, SPTBN5, CACNA1E, IDNK, CDK1, VAPB, OGFOD2, CRYBB1, RNF168, KGD4, BLOC1S5, SNUPN, CCDC18, MFF, SFXN2, UTP6, POLR3B, SLC35A1, VSIG10, OSBPL5, FASTKD4, PI4KA, ATP5MK, MRPL48, CDHR5, MICU1, MXRA7, GSN, HERC1, KIF2A, CASP7, MPPE1, FBLN5, FOXO3B, NR1H3, SLC9A3, BPTF, SKP2, ZDHHC20, CAT, PNRC2, TRIM69, CDK7, ABCB10, C1QTNF4, ZNF696, PAX8, MBLAC1, SLC1A4, TRMT10B, ZNF215, CDC16, STRN, DNAJB13, RPAP1, GPX7, RBM6, STMP1, LURAP1, STIM2, HIBADH, ZNF575, THBS3, ZNF302, TECPR1, TLR6, PHLDB3, EEF1AKMT2, E2F6, BIK, SYNGR3, GNPDA2, SUCLG2, TSEN15, AGBL3, DGKQ, MFSD6L, GPD1L, RMI1, CCHCR1, CXCL10, POLRMT, THUMPD3, FBXO33, TC2N, GNB1L, EXOSC9, TENT4A, THEM4, CDS2, ZNF438, PXK, HSF2, NNT, B4GALT6, GBP7, TBC1D2B, NUP35, MCOLN2, MICA, FBXO43, ZNF155, LY86, TTLL5, AP5M1, SPINT2, LARS2, VAV1, SREK1IP1, MED24, PRR4, ZNF439, CLYBL, ZNF660, PNMA8A, CHURC1, PARP4, ZNF195, TMEM204, INF2, PLCE1, CTSH, PITRM1, TAGLN, SF3A3, HACE1, STRN4, CASP12, BSG, FIS1, TAF4B, ZFP28, PSMB3, APIP, ST7L, GSKIP, CENPK, IGHMBP2, PCGF3, NLRP14, CCDC134, CHD1L, TSTD1, HACL1, DTD2, FAM167B, RNF14, LRRC14, ERCC6L2, RPS11, MTPN, SRP54, ZNF793, ELP2, TNPO3, LACC1, DNAAF8, POU2AF3, RDM1, PDZRN3, YIPF5, EBLN2, PM20D1, ANGEL2, HLCS, SLC25A3, ADGRD1, GOLGA6L9, FAM161B, TMC6, CTSW, ZNF585B, SMC1B, ATP5PO, GALK2, NLRP6, SHMT1, NARF, S100A13, ATP23, SCAMP5, FAM167A, FAM53A, RGPD8, YJEFN3, MRPL28, USP28, CAV2, IQCB1, PPP3CC, DSCC1, PRR11, XRRA1, XKR9, BORCS7, TRIM66, ZNF132, HSDL2, BSCL2, DCLRE1B, CEND1, PIM3, COX11, PRR15L, DGAT1, CCSER2, PTBP2, ZNF774, SPOUT1, HKDC1, BRIX1, C1GALT1, LRRC37A2, COL14A1, SLC18B1, MICAL3, MTFR2, TMX1, CHI3L2, GGCX, THBS4, PKIB, OVGP1, PYGB, MMD, ZFP30, RAP1A, C1QL3, MUSTN1, IQSEC1, GNG2, AGGF1, KLHL29, ORMDL3, UGP2, LYRM2, PRSS50, SLC35E2B, CHST3, PRSS12, NDUFS5, NRBP1, SLC5A11, ZNF749, TMTC2, POGLUT3, ARMC1, GIMAP4, RDH13, SP140, S100A11, TIMM23, FAM174C, FIBP, DAP, APAF1, PHACTR4, FCHO2, EMC1, RPP40, SFMBT2, TTLL4, MTHFR, HPS1, SPATA18, PCP2, GPATCH2L, PIK3R4, FBRSL1, HOXB7, ALDH6A1, UTP25, SMIM45, PIGN, TIMM10B, MRPL19, RABEPK, GTPBP1, CD82, ENTPD1, PPM1N, POLE4, TONSL, NPRL3, SSTR2, MEST, FRK, IGFLR1, IVD, ZNF260, RFWD3, MAP3K21, CRYZ, GTPBP8, DGKI, ZWILCH, PSMG4, WDR4, SLC18A2, PGD, LIN52, BBS2, CFAP70, NOS2, TRAPPC4, SLC35A5, SPATC1L, ZNF773, ZDBF2, ADAMTS6, SHLD3, RTCA, DNA2, NAAA, AMPH, OR13A1, MCM3AP, PASK, SRP72, FRA10AC1, GRPEL1, FCHO1, TRPM7, SNRPB, RCAN3, ILRUN, TRIOBP, NOXRED1, ABHD4, TBC1D3F, NCOR1, ACP6, MTBP, FLCN, CBX8, GTF3A, CATSPER2, CCDC32, STXBP2, PRKD2, L2HGDH, NELFCD, ACYP1, CCNI2, TAF1A, CYREN, PIDD1, CAST, APRT, PCYOX1L, ZSCAN30, AHI1, GALC, COL9A2, ZNF284, SKIC3, GTPBP10, SAT2, NME6, C2orf69, NAGPA, CCND1, PLD6, C1orf115, ZNF431, MEAK7, GRPEL2, SAAL1, FAM20B, ITPRIPL1, TBCB, SMU1, L3MBTL3, TXNDC16, KNTC1, CACUL1, EFHB, IFT88, SS18, RPSA, TRMT1L, PAK1IP1, HLA-DQA1, KIAA1671, C1orf216, LIMD1, BAK1, STARD6, ALAD, PRKAG1, PTGR1, PNPT1, GOSR2, ZNF470, BEGAIN, GNB5, IFI27L1, MRPS10, CCS, DNTTIP2, HACD3, ATP6V1E2, SARS2, CD46, RAD54L2, POLR2J2, MINDY4, AMIGO1, ZNF514, ZNF236, ZNRF3, TCP11L1, RHOT1, TBCD, TRIP4, GLT8D1, UPF3A, POC5, NPHP3, HTT, COA6, BMP8B, LNPK, SCN11A, GGA2, UQCC1, NMRK1, WHR1, EDARADD, ANKS3, LSG1, SCAMP2, BCHE, AIMP1, AGBL2, MED6, TEF, ZFYVE19, HEPHL1, HACD4, ARRB2, KIF5C, SMARCB1, AKAP3, CRIPT, TLR1, ARL17A, ACCS, MTARC2, TUBB6, ACSF3, ARL17B, PLEKHA1, METTL26, HSPBAP1, FUT4, KLHDC1, U2AF1L4, RALB, COX14, ZNF584, SGO1, UBOX5, MED20, ZFP1, TADA2A, POLR2I, SLC14A1, EYA3, NT5DC2, ZNF567, LRPPRC, CZIB, ARHGAP27, CCDC82, NAGK, ACER3, CPT1B, LRRC19, PRUNE2, ACP2, LAMC2, S100Z, KCNAB3, ACADM, PARPBP, REC8, NIPSNAP1, RNFT1, TCTN2, C19orf47, IKZF4, NUDCD3, DRC8, ZNF550, GSTCD, N4BP2, CINP, HDDC2, TMEM131, TBCE, PRKD1, RABGAP1, SWAP70, SIRAL2, RRP15, EPN1, PPARG, XAB2, IFT38, DCXR, BCL10, GNL3, PIGP, AFG2B, PRR7, FTSJ3, ZNF493, FAM120B, ALDH3A2, ZNF202, CWF19L1, EGFL8, NEMP2, NDUFB2, PLPP1, MYO5C, HCAR3, UGGT2, NPHP4, MIX23, SSC4D, POLA2, PPP2R1A, FFAR1, C7orf25, CCT6B, MRPL54, KHNYN, RBMS3, NUDT2, TP53I13, C2orf66, ZNF786, DNAJC15, CLHC1, PROCR, DGCR8, NDUFAF1, ZNF561, FGF2, NPIPB9, VAMP1, CARD8, ACAD8, SYCE3, MORN4, SLC41A3, GSTT1, MOCS2, MCCC1, WARS2, MBTD1, DHFR, NPIPB4, ILDR2, DNPH1, CAPS, SLC25A34, GOLGA6L10, C2orf72, TRIM47, SUCLA2, UROS, SLC27A4, MSH4, KIAA1586, CKAP2, SLC6A16, IRAK1BP1, MGMT, DHX38, RALGAPA1, WDR17, FAM114A1, ZNF879, ZNF79, BICD2, LGALS9, HIKESHI, TAF1C, RABL2A, GGNBP2, MRM1, ZKSCAN7, NADSYN1, NAPRT, WDR27, SNRPC, MDGA1, C4B, MRPS16, C6orf163, HELB, LNP1, DHX32, PRKRIP1, ZNF772, ADCY3, TAMM41, MMP11, NOP16, ZNF446, RAB44, HAGH, IRAG2, QRSL1, SPECC1, MIXL1, CENPE, ZNF266, NKTR, DERA, CD164, MUC20, IL26, TUBA1C, LILRA3, EIF2B3, RHBDL1, PPFIA1, SNX32, TSGA10, CTRL, IFT46, C4A, UST, NSUN6, SPNS1, EFNA5, ST6GAL1, ECM1, SLC25A29, ANXA5, CHCHD2, MYO15B, MRPL39, PPA1, CYP2D6, AMACR, TMEM38A, SCFD2, OSER1, EEF1AKMT3, AOPEP, DGCR2, FADS2, BCO2, POGK, DTD1, RPL14, GDF9, YME1L1, TMEM101, PCNT, RCN3, TRIM25, HSF2BP, ZGRF1, PLEC, LRRC1, SP110, SELENOK, MAMDC2, CFAP97, KIAA1143, POLR1E, PDZD8, NF1, DNAJC17, C2CD5, METAP1D, ANKDD1A, SASH1, DTWD1, NT5C3B, SMUG1, PEX7, TK2, SMIM18, YTHDC2, RRP7A, THAP5, GGACT, MFSD6, NCALD, GATD3, MAP3K2, EAF2, NEIL2, PFN4, ARHGAP40, RAB2A, NEXN, HLA-DQB1, VPS26C, PRDX3, PIGH, ZNF384, ECM2, KANSL2, SPPL2A, HLA-DRB1, PDHB, ZNF713, YBEY, ZDHHC13, COCH, MGST3, SETD4, RPS28, ARHGEF19, ETV5, UBE2Z, DCTN5, HEATR6, SDSL, CCDC126, METTL18, GOLGA6L4, KRI1, HASPIN, SHANK3, C20orf204, INCA1, POFUT3, RPH3AL, SNAPC1, FOXN2, ZP3, FAM153A, ATP6V1H, HSBP1L1, ZNF253, STIMATE, OR2T3, SERPINB10, RAD51C, DZIP1L, GJC1, POLR1B, RHCE, LAMTOR4, ZNHIT3, EXOC4, SLC29A4, VN1R1, GAA, LRRIQ3, SUPT3H, ASPDH, GIT1, NAPG, GCAT, PIGU, PROCA1, RBSN, IFFO2, LZIC, CCAR2, SMG7, GTF2F1, GCSH, TYW1B, HEBP2, NUF2, NDRG4, SOD2, HIF1A, MEI1, FAM76B, COA1, PEX6, TRIM35, RRP8, ERV3-1, NR2F6, ASAH2, HLA-DQB2, PPIP5K2, SNAP29, TEN1, MRPL21, GPATCH1, B4GALT5, ARL16, ALDH9A1, ALMS1, RNF40, ARV1, IRAK3, IMPA1, PRMT7, WDR5B, MAG, TGM1, ABCF3, SOAT1, TMEM259, GIGYF1, TMBIM4, KCTD10, TNFSF11, DOCK10, DDB1, EXOC3, SUMF2, CREM, RRBP1, OVOL1, GLRX5, SLFN12, CEP41, PLAC8, MAPK1, RCCD1, SENP7, TNFRSF14, ZNF736, FBXL2, FAM53C, MRPL36, MRE11, CALHM6, TPTE2, CCDC163, GOLGA8O, SH3YL1, TAF13, LDAH, PACSIN2, SPA17, NUPR2, MOCS1, INPP4B, ADAM15, POMZP3, ZNF587, RABAC1, CCDC137, PTER, UBXN6, TTC9C, KRR1, MARVELD3, GSDMD, SPON1, LDHC, SNX2, IMMT, ATP5PF, CABLES2, ENDOG, AMH, CENPU, ATG7, TTC19, TYW1, CDC42SE2, CANT1, NUDT13, WAPL, HNF4G, NSA2, FAAH, RNF157, NAGA, GTF2H1, C11orf21, CDK13, CCDC25, ZNF333, TPGS2, ZNF117, GINM1, TTC38, MMS19, STOM, TUBGCP4, DNAAF5, RWDD3, NRBF2, PITPNM3, ATG10, PSMC5, TRPC4AP, ZNG1A, TMTC4, MYOM2, LCE1C, DSCAML1, HORMAD1, ASCC2, CABYR, CEP295, OR2AE1, CX3CR1, KCNJ15, TAS2R5, ANKRD61, TSPAN3, TMEM106A, AVL9, BUB1B, GNG10, TAPBPL, PKHD1L1, NUDT16, RBM43, USP48, CCDC7, AP4M1, ZFYVE21, RWDD2A, RPL8, PRPF6, SLC7A9, LCN8, C6orf120, WASHC3, CCDC97, TMEM120A, WDR36, AFTPH, USP14, BRPF3, MICU3, EARS2, ZFAND2A, TAS2R20, MRPS9, CFD, SRSF10, SELENOM, SPIRE2, CWF19L2, FAM86B2, FCRLA, GUF1, TLR2, PM20D2, CCDC17, BRIP1, ZNF605, LRRC37A, WWC1, ZNF587B, ADCY1, CYP4V2, URM1, HMBS, SMIM8, HAUS4, TADA1, MPV17L, SHMT2, CDK5RAP2, AKIP1, FGD2, MAPK3, TXNL4A, MRPS7, OMA1, URB1, POFUT4, NME4, ZNF718, SIRT4, ZNF441, MYO5A, ZNF304, ITGAE, ADAT1, RASSF1, USP36, LRFN4, ACOT1, GSTK1, TSEN54, CCT3, DHRS11, POP5, MAN2B2, GATC, CRLF3, BICD1, SPCS3, P3H1, YEATS4, PILRB, ULK4, EMB, HEATR3, RSAD1, GBP3, C16orf95, HDHD2, DYNC2I1, GNRHR, CCDC122, TTC23, TIMM10, KANSL1, SUCO, ALDH3A1, POLR1A, ZDHHC7, FAM228B, PCMTD1, POU5F1, PRKRA, SLC45A3, PANX1, CAPG, L3HYPDH, TESK2, ZNF589, PGGHG, CTU2, ZNF429, ALG1L2, CALML4, WFDC3, RAB23, SPRYD4, ABHD15, STAM2, RBM44, PKIA, C10orf88, THEM6, INPP1, WDR90, COMT, MAN2B1, ARL4C, NSUN4, CEP104, POLR1G, H6PD, TBL3, MTRF1L, GNAS, PARP8, ZRANB3, FIGNL1, CHAF1A, NTPCR, ANO6, CCDC74A, CCDC107, ZNF257, SLC2A13, STAT4, B3GALNT2, SERPINB8, AP3M2, SPATA45, LRWD1, DSC2, SDCCAG8, ANO7, SLC2A8, PPIL2, GPR35, CARS2, ZNF365, APOL4, HEATR9, EIF2AK1, ZNF143, EID3, GPAT4, POPDC2, LEPR, WDR18, ELL3, VPS53, IFIT5, SPATS2L, RABGEF1, BRK1, PRORP, B4GALNT3, PARP6, CLVS1, STX4, CHST10, CAPN7, NCOA6, AGA, LIAT1, SRSF7, XRCC3, DGKE, VPS28, IMP4, TBCA, FAM221A, PNPO, ARHGAP24, TAF1B, SENP5, ACTR8, MAPDA, HMCN2, NUTM2B, TMEM43, HCAR2, ZNF425, P2RX5, CCL5, CFDP1, MNT, PRKAR1B, TMED9, CCT8, TSG101, MRPL14, PDCL3, RANBP2, EEF1AKMT1, BAG5, INTS4, ARHGEF35, SRXN1, BLK, SLC60A2, USP53, CENPQ, HP1BP3, HLA-DRB5, SVBP, WNT3, ANKS6, NXPH4, TTC27, WRN, CHPT1, CENPC, ZNF211, HLA-C, NOP10, LAP3, GNA12, MRPL18, TGS1, ORMDL1, TMEM80, STOX1, PPP1R16A, CLTCL1, RMND5A, SOCS1, CHRNE, KANK1, HDAC10, C1QTNF6, IQGAP1, ANKRD36, TAF9, ARPC3, CCDC66, CEP152, MSH3, CPA4, MLH1, AGAP4, DECR2, COPRS, SPATA20, SLC22A5, CDC42EP5, PSMG2, VAMP4, CCDC200, TTC39B, SLC2A11, LRRC57, FAHD2B, DMXL2, DSTYK, ZCCHC4, PPIE, ACTL10, EIF2S1, HAUS8, RPS27L, TRMT112, CSNK2A2, DUSP15, TBKBP1, DNLZ, AMBP, ULK3, ATP6V1E1, ZNF324B, CCM2, NSUN2, CPSF1, EIF2AK4, SFXN4, FBXL13, KAT8, RPS10, VPS8, RMND1, SH2B3, POLR3H, KRTAP5-9, NUP88, ENTPD5, TMEM185B, EIF2B1, SRR, ALS2, ARFIP1, HPDL, EBF4, CIAO1, ZNF214, SUFU, ZNF197, NEK11, SDE2, SCD5, DPYSL4, FN3KRP, TSPAN10, RAC1, ZBTB49, EMC9, HIGD2A, PALD1, SLC28A2, IKBIP, PEX26, CFL2, PCNX1, CEP192, AP3S2, UVSSA, TMEM81, TSNARE1, ATP5F1C, EDEM3, SMARCAL1, CDK10, SLC2A9, ERCC8, LAMTOR5, DNAI3, SPATA1, SLC25A32, TTC39C, NFIC, NOTCH4, IL4I1, ZNF148, NOSTRIN, PPHLN1, BBS12, NUDT14, PIWIL4, MKRN2, ARHGAP20, DUSP14, RNF185, LEKR1, HABP4, TAF6, BAIAP2L1, HGF, LRRC61, TOP1MT, TMC4, CRAT, CARD16, TKT, EVI2A, PDSS2, BEND6, SLC27A5, CAV1, TYW2, NUP107, SLC4A1AP, NLN, UGDH, ITPKC, COX7A2L, MAP9, RNF166, AGO3, TUBE1, CACNB3, RPS8, POLI, GBP1, FLYWCH1, PSTK, PAPSS1, ARL14EP, CIPC, ASAH2B, SNX16, SMARCE1, VTI1B, GOLGA8N, INO80E, MTSS1, TRUB1, SNX1, NUCB2, NT5DC3, RPIA, MAP3K13, RSPO4, NADK2, CEP19, ZC2HC1A, ACAD9, MB21D2, CMTM1, ZNF175, DNAJC18, SIGLEC15, NMNAT3, YWHAZ, FBXO46, RBMS2, TSPAN32, SIGLEC14, PNO1, FAM86B1, NAE1, PRXL2C, SCRN2, ITPR3, MEAF6, CSRNP2, RIC1, HPF1, SMTNL1, DIS3L, PCCB, CPNE1, HSD17B1, TSEN2, RPS23, PTPN2, LCE1E, NLRP2, PGM5, SLC12A7, PMS2, STAT6, ZNF823, CCR8, INVS, TMEM232, BTNL9, PSD4, DDX55, SLC23A3, MYO5B, FBXO7, CMSS1, TTC12, C8orf33, CCDC183, LTN1, CHIA, TRMT61B, LYPLAL1, SMC6, CNPPD1, THNSL2, CD59, NDEL1, ASB14, GSTT2, MYBL2, LIPI, PPP1R14B, RPL12, TIMM50, SETD9, MED28, CDK11B, CCDC57, ACTA2, JOSD1, SLC44A5, SCTR, ZNF565, DCPS, PARL, SIGLEC16, VPS16, LRRC23, WFDC2, CCNDBP1, TCF19, MMUT, MTRR, DDX59, SUMF1, NLRC4, TGOLN2, KIAA1549L, ABHD14B, DNAJC25, S100A10, SRBD1, IFT57, ZNHIT6, LMF1, METTL27, ZNF337, AGMAT, CLEC18A, RAB24, DRC2, HEBP1, CRCP, KCTD13, PMM1, CTAGE8, NDUFA10, PCYT1A, SYNGR1, RNF187, EIF2B2, S100A1, CDRT15, VMA22, CDC26, VASH2, PRAM1, TSSK6, TMEM230, PYROXD1, KLHDC8B, PLA2G5, CCZ1, ZNF124, SLC35F2, NIPA2, HLA-DQA2, CLNK, TBX6, HEMK2, KPNA6, SPRN, NME1-NME2, ANKRD44, SLC35B4, NVL, ALDH16A1, CTSS, ZNF138, LINS1, SMO, FANCA, MTA3, PIEZO2, METTL2B, GSTM3, SEC31B, MICB, KHK, LIPT1, PPT2, TRAF6, COMMD10, ZDHHC4, DDX51, NSF, WFIKKN1, C15orf40, ITIH4, IL12RB1, SHANK2, IPO8, NSMCE1, BET1L, MIF, ZNF763, MZT2A, ATRAID, H3-3A, ACBD3, RPL36AL, LAMC1, INTS11, CEP57, TNNI3K, STK38L, CMTR2, TAS2R14, PHC2, CCP110, RAMP2, ZNF624, NBPF3, GUCA1B, XXYLT1, NPIPA1, SCARB1, LRRCC1, PKDREJ, IFT70A, CPSF2, RMI2, GOLGA8B, CLDN15, ZNF254, SUPT20H, YPEL4, UQCC2, RPRD1B, GOLT1B, MASTL, POM121C, SUN1, ACY1, WDR6, ENPP7, NUP54, EPHX1, FBXW2, GSTM4, WDR97, SKIC2, PLA2G4C, MAEL, FKBP2, LRRC8B, SESTD1, TRMO, RPS26, ARHGAP15, MRPL43, RAD52, EIF5A, KNOP1, ECH1, BNIPL, MAN2C1, NDUFA12, VIRMA, D2HGDH, OR2G6, ST3GAL3, NDUFC1, PPIL3, UTP4, ARL11, ZMYM4, CUL1, NPIPA5, COQ6, DTWD2, CAPN12, NPLOC4, COQ5, TMEM156, VPS11, TPK1, RRN3, TLR10, PARD3, AMFR, DHX58, NEO1, NIPAL2, MIS12, SRPK2, TRIT1, SCP2, NMRAL1, ZNF554, TGM5, ZNF16, IL1R1, CCR7, TSFM, POLE, FOXRED1, BLTP3A, PSPH, AMDHD1, ASTE1, SMG1, MRPL58, PTGR2, ZFP90, C9orf43, ZC3H3, MCM8, SNX27, ARL5B, ALG8, UEVLD, SUPV3L1, ERAP1, MRPL35, UPK3BL1, SPTLC2, ARPP19, DUS3L, TMEM200A, DTX4, ZNF83, LILRB1, CLASP1, SRD5A3, RHOBTB1, FAHD1, CLDN20, KATNAL1, MRM2, LCE1F, LRRK1, WDR41, B3GAT2, TDRD12, SPACA6, OGFOD1, WDR91, STK16, ZNF573, MTHFS, HIBCH, SDHA, CDC7, TRIM4, TMEM60, CNDP2, C17orf75, TBCK, FPGT, GPR63, PSMB9, RAMAC, SIK2, PES1, CCNYL1, GSDMB, ZNF502, PXMP2, CYB5R3, VKORC1L1, F13A1, NUDT18, TMCO6, SLC35A4, CFAP91, AVEN, SASS6, ENTPD4, RNF4, LRRC46, GLIPR1L2, ALDH8A1, INSIG2, DNASE1L3, TVP23B, MEGF8, ANAPC13, RNF5, METTL21A, INTS8, TAS2R43, TMBIM1, GPR108, TOR1AIP1, CDIP1, TMEM38B, FGFR3, CD151, TBC1D4, TCF12, NDUFS1, RHD, C16orf96, PLA2G1B, TIMCC, UBA6, TTC3, LAMA5, PPT1, CPD, XPO4, TOP2B, KIF16B, SLC25A41, FLVCR1, MADD, PRKCH, DNAH6, ROCK2, TTC13, MED26, PDE8B, DDX11, EBPL, INPP5E, PLEKHG5, TBX19, ZNF24, GATB, HSD17B12, NT5E, DNAJC21, VPS37C, FTCDNL1, UBXN2B, CEP63, PPP1R13B, SLFN12L, G6PC3, DDX1, INPP5B, ITPA, LILRB5, COX20, ZNF717, BCR, NUDT12, KIAA0825, LIG3, MYCBPAP, CEP78, DMGDH, DEPDC1B, SLC26A6, DCAF4, TIFA, OR2T10, FRAT1, C4orf33, ATP13A4, PWP2, DDIAS, PLAC8L1, SYTL2, NTAQ1, NIPSNAP2, DDX18, EIF3C, PDHX, PSTPIP1, HDLBP, SPC24, CHKB, EML3, IL6R, PTBP3, AXIN2, DENND11, MPHOSPH6, MBNL1, PRPSAP2, MAP7D1, PTGR3, LRRC25
Column: Table2.XLSX-lymphocytes-ID
Caption: Click here for additional data file

Paper: PMC9478571 (part 3 of 3)
